Paper: PMC11871716
Source: Rummagene, which extracts columns of genes from supplementary tables. Genes are given as human symbols even where the study used another organism, and not in the table's order.

Column: 12915_2025_2174_MOESM2_ESM.xlsx-Table_SE4_OG_enrichment-genefamily
Genes (8): CYP2B6 SLC35A2 SMG1 SLC5A7 DNAJC5 CAT ABCB6 SLC2A1
